Paper: PMC12279371
Gene lists read by software from the paper's tables and supplementary files (Rummagene). Names were converted to human gene symbols, whatever the organism studied; row order is not kept.

Column: elife-104191-supp1.docx-0-Gene_name
Genes (173): ACTN2, ADAM23, ADAMTS10, ADAMTS3, ADGRA2, ADGRB3, ADGRL2, ADGRL3, AFAP1L1, AKAP12, AKT3, ALDH2, ALDH8A1, ALX4, AMPH, ANGPT1, ANK2, ARHGAP22, ARHGAP31, ARHGEF6, ARPIN, BARX1, BCL11A, BCL6B, CAMK4, CAPN2, CASP10, CCND2, CCSAP, CD109, CD19, CD40, CD70, CD83, CDC25A, CDC7, CDCA7, CDH12, CDH2, CDH23, CDHR1, CDK14, CDKN2A, CDON, CEP112, CEP85L, CIB2, CNN3, CNTN1, CNTNAP3B, COL13A1, COL14A1, COL24A1, COL25A1, COL26A1, COL2A1, COL4A1, COL4A2, COL4A5, COL4A6, COL5A2, DNAH6, DNM3, DOCK3, DSC3, EGFLAM, FAT3, FAT4, FBN2, FGF17, FGF2, FGF5, FLNC, FLT1, FMN2, FNDC1, FOXF2, FOXG1, FOXP2, FSTL1, FYN, GDF7, GSPT2, HLA-B, HMGA2, HOXA1, HOXA10, HOXA11, HOXA13, HOXA2, HOXA3, HOXA4, HOXA5, HOXA6, HOXA7, HOXA9, HOXB13, HOXB3, HOXB4, HOXB9, HSF2, IGF2BP1, IGF2BP2, IGF2BP3, INA, IRF8, ITGA1, ITGA4, ITGA8, ITGA9, ITGB3BP, JAM3, JCAD, KIF15, KIF17, KIF5A, KIFAP3, KRT222, LAMA1, LAMA2, LAMA4, LAMB1, LAMC3, LBR, LZTS1, MAP1B, MAP2K6, MAPRE2, MARK1, MMP2, MN1, MXRA7, NCAM1, NECTIN3, NEXN, NRXN2, PAK1, PAK3, PCDH18, PCDH7, PCDH9, PCDHGA11, PCOLCE2, PLAT, PLXNA2, PRKCQ, PRKD1, RAB34, RAB39A, RAB9B, RARB, RASGRF2, RASSF2, SKP2, SMAD9, SMOC1, SNAI2, SOX21, SOX6, SOX8, TCF19, TCF4, TFCP2, TFPI2, TLR6, TNFRSF10D, TNFRSF13C, TTBK2, TWIST1, TWIST2, WNT5A, ZEB1, ZEB2

Column: elife-104191-supp1.docx-0-Gene_ID
Genes (176): ACTN2, ADAM23, ADAMTS10, ADAMTS3, ADGRA2, ADGRB3, ADGRL2, ADGRL3, AFAP1L1, AKAP12, AKT3, ALDH2, ALDH8A1, ALX4, AMPH, ANGPT1, ANK2, ARHGAP22, ARHGAP31, ARHGEF6, ARPIN, BARX1, BCL11A, BCL6B, CAMK4, CAPN2, CASP10, CCND2, CCSAP, CD109, CD19, CD40, CD70, CD83, CDC25A, CDC7, CDCA7, CDH12, CDH2, CDH23, CDHR1, CDK14, CDKN2A, CDON, CEP112, CEP85L, CIB2, CNN3, CNTN1, CNTNAP3B, COL13A1, COL14A1, COL24A1, COL25A1, COL26A1, COL2A1, COL4A1, COL4A2, COL4A5, COL4A6, COL5A2, DNAH6, DNM3, DOCK3, DSC3, EGFLAM, FAT3, FAT4, FBN2, FGF17, FGF2, FGF5, FLNC, FLT1, FMN2, FNDC1, FOXF2, FOXG1, FOXP2, FSTL1, FYN, GDF7, GSPT2, HLA-B, HMGA2, HOXA1, HOXA10, HOXA11, HOXA13, HOXA2, HOXA3, HOXA4, HOXA5, HOXA6, HOXA7, HOXA9, HOXB13, HOXB3, HOXB4, HOXB9, HSF2, IGF2BP1, IGF2BP2, IGF2BP3, INA, IRF8, ITGA1, ITGA4, ITGA8, ITGA9, ITGB3BP, JAM3, JCAD, KIF15, KIF17, KIF5A, KIFAP3, KRT222, LAMA1, LAMA2, LAMA4, LAMB1, LAMC3, LBR, LOC124903372, LZTS1, MAP1B, MAP2K6, MAPRE2, MARK1, MMP2, MN1, MXRA7, NCAM1, NECTIN3, NEXN, NRXN2, PAK1, PAK3, PALS2, PCDH18, PCDH7, PCDH9, PCDHGA11, PCOLCE2, PLAT, PLXNA2, PRKCQ, PRKD1, RAB34, RAB39A, RAB9B, RARB, RASGRF2, RASSF2, SEPTIN6, SKP2, SMAD9, SMOC1, SNAI2, SOX21, SOX6, SOX8, TCF19, TCF4, TFCP2, TFPI2, TLR6, TNFRSF10D, TNFRSF13C, TTBK2, TWIST1, TWIST2, WNT5A, ZEB1, ZEB2

Column: elife-104191-supp2.docx-0-Gene_Name; elife-104191-supp2.docx-0-Gene_ID
Genes (198): ABLIM2, ADAMTS19, ADGRF4, ADGRG1, ADGRG6, AIFM2, AJAP1, AKT1, AMIGO2, APOD, AREG, ARHGEF5, ARPC1B, BBC3, BCAM, BCAS3, BCL3, BCL6, BIK, BMF, BOK, CAMK2B, CAPN1, CARD9, CAV1, CCN5, CCND1, CD22, CD24, CD44, CD63, CD9, CDC42BPG, CDH1, CDH13, CDH24, CDH3, CDKN1A, CEACAM5, CEACAM6, CLDN1, CLDN3, CLDN4, CLDN7, CLDN9, COL12A1, COL18A1, COL3A1, CTNND2, DRAM1, DSCAM, EMP2, EPCAM, EPPK1, ERBB3, ESPN, ESRP1, ESRP2, FGF13, FIBCD1, FILIP1L, FLNA, FMN1, FOXA1, HMCN1, HSPA6, HSPB8, ICAM1, IKBKE, ITGA3, ITGAM, ITGB4, ITGB6, JDP2, JUNB, JUND, JUP, KDF1, KIF12, KIF1A, KISS1, KRT13, KRT15, KRT16, KRT17, KRT18, KRT19, KRT24, KRT7, KRT8, KRT80, KRT81, KRT83, KRT86, KRTCAP3, L1CAM, LAMA5, LAMB3, LMNA, MACC1, MAMDC4, MAP10, MAP2, MAP3K8, MAPK11, MAPKAPK2, MMP15, MMP17, MMP19, MMP9, MUC1, MUC3A, NCAM2, NECTIN2, NECTIN4, NFKBIA, NOTCH3, NPDC1, NPR3, NRBP1, NRCAM, NUPR1, PARD6A, PARD6B, PARP10, PARP12, PARP14, PARP9, PCDH1, PCDHA10, PCDHA11, PCDHA12, PCDHA13, PCDHA6, PCDHA7, PCDHAC1, PCDHB13, PCDHB14, PCDHB16, PCDHB2, PCDHB3, PCDHB4, PCDHB8, PCDHB9, PCDHGA1, PCDHGA2, PCDHGA5, PCDHGB1, PCDHGB2, PCDHGB5, PDGFB, PKP1, PKP3, PLXNB1, PPL, PRKCD, PTPN6, PTPRJ, PXN, RAB15, RAB17, RAB20, RAB25, RAB26, RAB27B, RAB37, RHOD, S100A11, S100A14, S100A16, S100A6, S100A9, S100P, SDC1, SDC4, SHH, SMAGP, SOX11, SOX3, SRMS, TACSTD2, TFAP2C, TFPI, TGFA, TGFB2, TGFBI, TNFAIP2, TNFRSF12A, TNFRSF18, TNFSF10, TNS2, TP63, TUBB3, VASP, VDR, WNT4, WNT7B, YBX2

Column: elife-104191-supp5.docx-0-Gene
Genes (11): KRT18, KRT19, KRT8, POLR2A, SNAI1, SNAI2, TWIST1, VIM, YAP1, ZEB1, ZEB2
